Paper: PMC7226942
Gene lists read by software from the paper's tables and supplementary files (Rummagene). Names were converted to human gene symbols, whatever the organism studied; row order is not kept.

Column: 12864_2019_5535_MOESM2_ESM.xlsx-Communities-SMAD1
Caption: A community of PPI is a candidate functional module [**2**]  Illustration of the fused network communities of TFs and the overlapping communities of GM12878 cell line. Nine groups are calculated, and the specific list of TFs in each community is listed. (XLSX 10 kb)
Genes (7): ARID3A, CTNNB1, MAX, SMAD4, TFAP2C, TP53, ZBTB33

Column: 12864_2019_5535_MOESM2_ESM.xlsx-Communities-TCF12
Genes (7): ARID3A, ESR1, REST, SMAD1, SOX2, SP2, TFAP2C

Column: 12864_2019_5535_MOESM2_ESM.xlsx-Communities-POU2F2
Genes (6): HNF4A, IRF1, MAX, REST, SMAD3, SP4

Column: 12864_2019_5535_MOESM2_ESM.xlsx-Communities-SMARCA4
Genes (6): CTNNB1, HNF4A, POU2F2, RXRA, SMARCA4, ZEB1

Column: 12864_2019_5535_MOESM2_ESM.xlsx-Communities-RUNX1
Genes (5): ESRRA, PPARG, RUNX3, SMC3, SP1

Column: 12864_2019_5535_MOESM2_ESM.xlsx-Communities-PAX5
Genes (6): GATA1, NRF1, SIN3A, SP1, TCF7L2, TFAP4

Column: 12864_2019_5535_MOESM2_ESM.xlsx-Communities-TCF3
Genes (6): ARNT, CEBPA, MAZ, MYC, PRDM1, SIN3A

Column: 12864_2019_5535_MOESM2_ESM.xlsx-Communities-TFAP4
Genes (6): CEBPA, FOXP1, MAZ, RUNX2, SRF, TFAP2A

Column: 12864_2019_5535_MOESM2_ESM.xlsx-Communities-GATA1
Genes (6): ARNT, CEBPB, GATA1, JUN, NFKB1, ZNF263

Column: 12864_2019_5535_MOESM2_ESM.xlsx-Communities-SRF
Genes (6): ARNT, CEBPB, EGR1, FOXP1, VDR, ZNF143

Column: 12864_2019_5535_MOESM2_ESM.xlsx-Communities-NFE2
Genes (5): CDX2, CTCFL, ETS1, MYC, ZNF263

Column: 12864_2019_5535_MOESM2_ESM.xlsx-Communities-NFKB1
Genes (5): BRCA1, FOS, STAT2, TFAP2A, ZNF143

Column: 12864_2019_5535_MOESM2_ESM.xlsx-Communities-TAL1
Genes (5): BRCA1, CTCFL, SIX5, TFAP2A, ZBTB7A

Column: 12864_2019_5535_MOESM2_ESM.xlsx-Communities-IKZF1
Genes (5): CEBPB, FOXP2, HSF1, SMARCB1, ZBTB7A

Column: 12864_2019_5535_MOESM5_ESM.xlsx-Clique_Index-EGR1
Caption: we apply the biclustering method to group cliques and genes simultaneously. We adopt the **5**  The biclustering results of cliques and genes. We adopt the 51 cliques and 1223 regulated genes of K562 as an example and apply the biclustering method fabia to group cliques and genes into 10 classes. The specific clique and gene list for each superclique (Si, represented by a blue square) and gene group (Gi, represented by a gray circle) are listed. (XLSX 22 kb)
Genes (17): CEBPA, CEBPB, CTCF, EBF1, EGR1, ETS1, FOXP1, HNF4A, HSF1, IRF1, MAZ, MYC, NFATC1, NFKB1, NRF1, SRF, TCF7L2

Column: 12864_2019_5535_MOESM5_ESM.xlsx-Clique_Index-ETS1
Genes (19): CEBPB, EBF1, EGR1, ETS1, HNF4A, HSF1, IRF1, MYC, NFATC1, NFKB1, NR3C1, NRF1, PPARG, PRDM1, REST, SOX2, SP1, VDR, YY1

Column: 12864_2019_5535_MOESM5_ESM.xlsx-Clique_Index-MAZ
Genes (19): ETS1, HNF4A, IRF1, MAZ, NFATC1, NFKB1, NR3C1, NRF1, POU2F2, PPARG, PRDM1, RXRA, SP1, SP2, SRF, TCF7L2, TFAP2A, YY1, ZEB1

Column: 12864_2019_5535_MOESM5_ESM.xlsx-Clique_Index-NFATC1
Genes (16): IRF1, MAZ, NFATC1, NFKB1, NRF1, PPARG, REST, RXRA, SP1, SRF, STAT2, TFAP2A, TFAP2C, VDR, YY1, ZEB1

Column: 12864_2019_5535_MOESM5_ESM.xlsx-Clique_Index-NFKB1
Genes (8): NFKB1, NRF1, POU2F2, SP1, SRF, STAT2, VDR, ZBTB7A
